Paper: PMC12887808
Gene lists read by software from the paper's tables and supplementary files (Rummagene). Names were converted to human gene symbols, whatever the organism studied; row order is not kept.

Column: mmc2.xlsx-TableS3-Table_S3_Information_on_15_Gene_Regions; mmc2.xlsx-TableS4-Table_S4_Proportion_of_variance_in_protein_levels_explained_by_IVs_selected_using_LD-pruning_COJO_SuSiE_and_PCA_across_15_gene_regions
Genes (15): GRPEL1 CRP SMOC1 PLOD2 F2 POFUT1 IL2RA LGALS3BP GDF15 AP2A2 SDF2 VWA2 IL17RA FGG SAA1

Column: mmc3.pdf-11-GRPEL1
Genes (11): LGALS3BP PLOD2 SMOC1 AP2A2 CRP GDF15 IL2RA VWA2 FGG F2 POFUT1
